Gene lists read by software from the paper's tables and supplementary files (Rummagene). Names were converted to human gene symbols, whatever the organism studied; row order is not kept.

Genes (8): APOD, CHRDL2, COL2A1, HLA-DRB4, IBSP, MMP3, TMEM259, TSPY3
Column: 41598_2019_51627_MOESM3_ESM.xlsx-Cartilage-Downregulated_genes_n_11
Caption: Dataset 2

Genes (85): ACKR1, ADAMTS1, ADAMTS5, ADH1B, ADM, ANGPTL7, APOD, APOLD1, ATF3, BAG3, BCL6, CCN1, CCNL1, CDKN1A, CDO1, CEBPD, CRISPLD2, CXCL2, CXCL3, CXCL8, CYP4B1, DDIT4, DDX21, DDX3Y, DEPP1, DUSP1, DUSP5, FKBP5, FOSB, GADD45A, GADD45B, GCH1, H1-10, HAS1, HMGB2, IER3, IER5, IL6, IRS2, JUN, JUNB, JUND, KLF2, KLF4, KLF9, LAMA2, MAFF, MAOA, MFAP5, MT1M, MT1X, MTHFD2, MYC, MYOC, NAMPT, NFIL3, NFKBIA, NR4A2, PDK4, PFKFB3, PIGA, PIM1, PPP1R15A, PTGS2, PTX3, RGS2, RHOB, RPS4Y1, SDC4, SLC16A7, SLC19A2, SLC2A3, SLC39A14, SLCO4A1, STC1, TFPI, TIMP4, TIPARP, TNFAIP3, TRIB1, VEGFA, ZBTB16, ZFAND5, ZFP36, ZFP36L2
Column: 41598_2019_51627_MOESM3_ESM.xlsx-Synovium-Upregulated_genes_n_85
Caption: Dataset 2

Genes (40): ANKH, ANOS1, COL1A2, COL3A1, COL5A2, CRIP1, CSF1R, CSN1S1, CX3CR1, DPT, FAP, GOLM1, HLA-DPA1, HLA-DPB1, HLA-DQA1, HLA-DQB1, HLA-DRA, LRRC15, LRRC17, LTA4H, MEST, MMP1, MMP3, MMP9, MXRA5, NID2, NREP, OGN, OLR1, PER3, PTGDS, SCRG1, SLC5A3, SORL1, THY1, TLR7, TPPP3, TREM2, TYROBP, VCAN
Column: 41598_2019_51627_MOESM3_ESM.xlsx-Synovium-Downregulated_genes_n_41
Caption: Dataset 2

Genes (27): APOE, C1QA, C1QB, CFD, CFI, CPE, CSN1S1, DEFA3, DEFA4, ECRG4, EFEMP1, F13A1, FRZB, FZD4, HBD, ITM2A, KCNK2, NR2F2, PECAM1, PLA2G2A, S100A8, S100A9, SELENOP, SPARCL1, TMEM176A, TSPAN7, VWF
Column: 41598_2019_51627_MOESM3_ESM.xlsx-Meniscus-Upregulated_genes_n_33
Caption: Dataset 2

Genes (32): ADAM12, ADAMTS14, ARL4C, C12orf75, CACNA1A, CAMK2N1, CEMIP, CMIP, COL5A1, COL5A2, DCHS1, FAP, HMCN1, IL11, LOX, LOXL2, MXRA5, NARF, NPC1, NT5DC2, PLAU, PNMA8A, POSTN, RHOT2, SLC17A9, SOX11, TMEM259, TNFRSF12A, UBE2C, VEGFA, WDR90, ZNF469
Column: 41598_2019_51627_MOESM3_ESM.xlsx-Meniscus-Downregulated_genes_n_36
Caption: Dataset 2

Genes (269): ABCB4, ACP5, ADAMTS10, AEBP1, AK5, AKR1B15, ALPK2, ALPL, AMTN, ANGPT2, ANGPTL5, ANO5, APCDD1, APCDD1L, APLNR, ARSI, ASIC1, ASPN, B3GALT2, B4GALNT1, BAMBI, BFSP1, BGLAP, BGN, C10orf105, C1QTNF3, C1QTNF5, C1QTNF6, C1QTNF8, CA12, CACNA1E, CAPN5, CAVIN3, CBLN2, CCDC102B, CCN5, CDH13, CDH2, CERCAM, CHAD, CLDN1, CLEC11A, CLIC3, CNTNAP2, COL10A1, COL11A1, COL12A1, COL13A1, COL15A1, COL16A1, COL18A1, COL1A1, COL1A2, COL22A1, COL24A1, COL2A1, COL3A1, COL5A1, COL5A2, COL6A1, COL6A2, COL6A3, COL7A1, COL8A1, COLEC12, COMP, COPZ2, CPE, CPEB1, CPZ, CRABP1, CRIP1, CRLF1, CRTAC1, CTHRC1, CX3CR1, CXCL14, CYP27C1, CYS1, DCSTAMP, DGKI, DIO2, DIRAS1, DKK3, DPP4, DPT, DPYSL3, ECM1, EMID1, ENTPD3, EPHB3, ETV1, FAP, FAT1, FBXL2, FGFR3, FKBP10, FLRT3, FN1, FNDC1, FOXS1, FRMD6, FZD10, FZD8, GABRB2, GALNT5, GAP43, GJA1, GLDC, GLI1, GNG4, GOLGA7B, GPR158, GPX8, GRP, GUCY1A2, GXYLT2, H1-1, HAPLN1, HECW2, HES5, HEY1, HEY2, HHIPL1, HMCN1, HOMER2, HTR2B, HTRA1, ID1, IFIT1, IFITM5, IHH, IL11, INSC, ISG15, ISLR, ISM1, ITGA11, ITGBL1, KAZALD1, KBTBD13, KCNK2, KCNS3, KDELR3, KIF25, KLK1, LAMP5, LHX2, LIPC, LMO7, LOX, LPAR4, LRRC15, LRRC17, LRRC7, LRRC8E, LSP1, LUM, LYPD1, MAGED4B, MAMDC2, MATN4, MEGF10, MMP1, MMP11, MMP16, MMP2, MMP23B, MMP9, MRAP2, MRC2, MXRA5, MXRA8, NALF1, NAP1L3, NOX5, OGN, OLFML2A, OLFML2B, OMD, OPCML, OXTR, P3H4, PAMR1, PCOLCE, PDE11A, PDGFRL, PGF, PHOSPHO1, PMF1-BGLAP, PNMA8A, POSTN, PPEF1, PRG4, PROM2, PRRT2, PRRX1, PRRX2, PRSS23, PRSS35, PSORS1C1, PTCH2, PTN, PTPRD, PTPRZ1, RAB7B, RCOR2, REEP1, REP15, RGS11, RGS7BP, RHBDL2, ROPN1, RSPO2, S100A4, S100A5, SCARA3, SCARA5, SCN3A, SCN4B, SELE, SEMA3D, SEMA5A, SERPINE2, SERPINH1, SGCD, SGMS2, SHC3, SHISAL2B, SHOX2, SLC36A2, SLC38A11, SLC44A3, SLC8A3, SLCO1C1, SLIT2, SLIT3, SMOC2, SMPD3, SOX11, SPAG17, SPARC, SPOCD1, SPOCK1, SSC5D, ST6GAL2, STMN2, STXBP6, SULF1, SYT13, SYTL2, TGFB3, THBS4, THSD4, THY1, TLR7, TMEM119, TMEM132E, TNFSF11, TNNT3, TOX3, TPBG, TPPP3, TUBB3, UCN2, UNC5B, VWC2, WNT1, WNT5A
Column: 41598_2019_51627_MOESM3_ESM.xlsx-Subchondral_bone-Upregulated_genes_n_292
Caption: Dataset 2

Genes (329): ABCA13, ABCB10, ABHD5, ACADL, ACAP1, ACSL1, ACSL6, ACVR1C, ADH1A, ADH1B, ADH1C, ADH4, ADIPOQ, ADM, ADRB1, AHSP, AKAP19, ALAS2, ALB, ALOX12, ALOX5AP, ANGPTL4, ANK1, ANKRD18A, ANXA3, APMAP, APOBEC3A, APOD, AQP9, AREG, ARG1, ARHGAP8, ARMH1, ATP2C2, AUNIP, AZU1, BCL11A, BCL2A1, BEX1, BIN2, BMX, BPI, BSPRY, BST1, C19orf38, C1orf162, C5AR1, CA1, CA2, CA4, CAMP, CAVIN2, CCL23, CD163, CD177, CD38, CD5L, CD96, CDH1, CEACAM3, CEACAM6, CEACAM8, CEBPE, CENPV, CFP, CIDEA, CLC, CLEC1B, CLEC4D, CLEC4E, CLEC5A, CLGN, CLSTN2, CMTM2, CNTFR, CR1, CR1L, CSF3R, CST7, CSTA, CTSG, CXCR1, CXCR4, CYP4B1, CYP4F3, DEFA3, DEFA4, DENND3, DEPP1, DHRS13, DMTN, DNAJC6, DNTT, DPPA4, DRC1, DTX1, DYNLT5, E2F2, E2F4, E2F8, EIF1AY, ELANE, ELOVL7, EMB, EPB41L4B, EPB42, EPX, EREG, FABP4, FABP9, FASN, FCAR, FCN1, FCN2, FEN1, FGG, FGR, FKBP5, FLT3, FPR1, FPR2, GADD45A, GALNT15, GATA1, GCA, GCLC, GHR, GLT1D1, GLUL, GMPR, GP6, GPAT2, GPR141, GPR160, GPT, GPX3, GYPA, GYPB, GYS2, H2AC13, H2AC19, H2BC11, H2BC3, H2BC5, H3C10, HAL, HBD, HBG1, HBM, HBQ1, HCAR3, HEMGN, HK3, HMBS, HMGB2, HSPA4L, ICAM4, IFIT1B, IGLL1, IL18RAP, IL1R2, IL40, IL5RA, IMPA2, IRAK3, IRF4, IRGM, IRS2, ITLN1, KBTBD11, KCNV1, KEL, KLF1, KRT1, LALBA, LCN2, LEP, LGALS12, LGR5, LILRA2, LILRA5, LILRA6, LIN7A, LRG1, LRRC10B, LTF, LY6G6F, LYVE1, MAP3K8, MCEMP1, MCTP2, MEI1, MEST, MGAM, MGAT3, MGST1, MMP8, MMRN1, MNDA, MPO, MRAP, MS4A3, MTARC1, MYB, MYO1G, MYOC, NAMPT, NFE2, NFIL3, NKG7, NLRP12, NUP210, NUP62CL, OLFM4, ORM1, OSBP2, P2RY2, P2RY8, PADI4, PDE3B, PDE6H, PDE8B, PDK1, PDZK1IP1, PF4, PF4V1, PGD, PGLYRP1, PIP5K1B, PKP2, PLAC8, PLIN2, PLIN5, PNMT, POU2AF1, PPBP, PPP1R27, PRAM1, PRG2, PRG3, PRKAR2B, PROK2, PRRT4, PRSS57, PRTN3, PTCRA, PTPN7, PTX3, RAB20, RAB44, RBM38, RCL1, RETN, RFESD, RFPL2, RGL4, RHAG, RHCE, RHD, RHOU, RIPOR2, RNASE2, RNASE3, RORC, RRM2, S100A12, S100A8, S100A9, S100P, S1PR4, SAA1, SAMSN1, SCML2, SERPINB10, SHISA3, SIGLEC10, SIGLEC12, SLA, SLC11A1, SLC19A2, SLC1A5, SLC22A16, SLC22A3, SLC22A4, SLC25A18, SLC25A21, SLC25A37, SLC26A8, SLC27A2, SLC28A3, SLC2A14, SLC2A3, SLC2A4, SLC4A1, SLC51A, SLC7A5, SLCO4A1, SLCO4C1, SMIM24, SMIM3, SNCA, SPTA1, SRGN, STAR, STXBP2, SYN2, SYTL1, TAL1, TCN1, TENT5C, TESC, TESMIN, TGM2, TIMP4, TKT, TLCD4, TLR2, TMEM132C, TMEM154, TMOD1, TREML1, TRH, TRIM58, TTR, TUBB1, VNN2, VPREB1, VSTM1, XK
Column: 41598_2019_51627_MOESM3_ESM.xlsx-Subchondral_bone-Downregulated_genes_n_420
Caption: Dataset 2

Genes (8): APOD, COL5A2, CSN1S1, DEFA3, DEFA4, FAP, MXRA5, S100A8
Column: 41598_2019_51627_MOESM1_ESM.docx-1-Gene_name
Caption: boxplot of the preserved genes for each method can be found in Supplementary Fig. **S7**  Supplementary Material

Paper: PMC6811565
